Source: Rummagene, which extracts columns of genes from supplementary tables. Genes are given as human symbols even where the study used another organism, and not in the table's order.

Genes (180): PTPN1, PDCD1, IKZF1, NF1, JAK2, PCLO, BCL7A, B2M, CCND3, LRP1B, IGLL1, CD70, BRAF, EGR1, ATM, CACNA1E, TET2, SYK, STAT5B, DCAF6, MGA, TAF1, ZEB2, BRCA2, PRKCB, CHD8, KLHL14, NOTCH1, GNAI2, SGK1, GNAS, KIT, CASP8, DDX3X, NFKBIE, BIRC3, PTEN, TBL1XR1, UBR5, SPEN, KLHL6, SOCS1, KMT2C, SF3B1, CBLB, IGH, MEF2B, MYC, SMARCA4, POU2F2, IKZF3, PIM2, TMSB4X, SETD2, BTK, EZH1, MSH6, DNMT3A, BCL6, CHD2, ID3, ARID1A, ARID5B, NFKBIA, ZMYM3, FBXW7, RHOA, CCND1, ETV6, STAT3, KRAS, MYD88, ITPKB, STAT6, POT1, EBF1, CD79A, KMT2D, MDM2, CREBBP, CDKN2B, CIITA, P2RY8, SETD1B, MAP2K1, NOTCH2, LTB, BIRC6, IKBKB, IRAG2, PCDHB3, SIN3A, IDH1, TNFRSF14, CD58, FOXO1, ETS1, HRAS, CXCR4, XPO1, GOLGA5, IDH2, RRAGC, CDKN2A, INO80, HLA-C, PIK3R1, MFHAS1, JUNB, PRDM1, TP53, SAMHD1, UBE2A, PHF6, CDC50A, PLCG2, MALT1, IRF4, MET, CD79B, TRAF2, CD274, DUSP2, CARD11, TCF3, EGR2, TNFAIP3, RUNX1, H1-4, H1-2, GNA13, JAK3, CCND2, PAX5, BCL10, FBXO11, IRF8, SPIB, JAK1, APC, DTX1, ARID1B, HLA-A, FAS, MS4A1, MED12, PIM1, IGLL5, REL, CD83, CD36, SPTBN1, CSMD1, BTG1, PDCD1LG2, RB1, NFKB2, NSD2, HLA-B, FAT1, PIK3CA, PIK3CD, BCR, NRAS, ACTB, MEF2C, TNFSF14, BCL2, RYR1, S1PR2, MTOR, RIPK1, EZH2, BTG2, BCOR, WT1, FOXP1, TLR2, EP300, HLA-DRB1
Column: 12916_2022_2562_MOESM1_ESM.xlsx-Table_S1-Supplementary_Table_1_Gene_list_of_Onco-LymScan_panel
Caption: The Covaris M220 Focused-ultrasonicator™ Instrument (Covaris) was used to shear genomic DNA into **1**  Additional file 1: Table S1. Gene list of Onco-LymScan panel. Table S2. Overview of patient characteristics. Table S3. Demographic of patient characteristics. Table S4. Sequencing quality data of tumor gDNA samples. Table S5. Sequencing quality data of cfDNA samples. Table S6. Univariate Cox proportional hazard regression survival analysis including pretreatment ctDNA levels and other clinical indices

Paper: PMC9594942
